Source: Rummagene, which extracts columns of genes from supplementary tables. Genes are given as human symbols even where the study used another organism, and not in the table's order.

Genes (5): GINS1, NUP155, SKA1, TIMM50, WDR4
Column: 42003_2024_6520_MOESM2_ESM.pdf-0-Gene_1

Genes (680): A1CF, AAK1, AARS1, ABCC2, ABCC3, ABCC6, ABCF1, ABHD18, ABHD3, ACBD4, ACOX1, ACSL1, ACSM2A, ADAM19, ADAP2, AFMID, AHR, AK3, ALAS1, ALDH1L1, ALDH2, ALDH7A1, ANAPC16, AP1S3, AP2A1, AP3S2, AP4S1, AP5B1, APBA3, APOBEC3D, APOC1, APOH, APOL1, APOL6, APOOL, ARHGAP26, ARPC1A, ARRDC2, ARSD, ARSL, ASGR2, ASL, ASS1, ATG12, ATG14, AUH, AZGP1, AZIN1, B3GNT3, BCAT2, BCL2L14, BDH1, BICDL2, BPNT1, BRCA2, BRI3BP, C11orf58, C17orf67, C19orf12, C1GALT1, C1RL, C2CD4A, C2orf72, C3, C4BPB, C5AR2, CA5B, CABYR, CASP10, CASP8, CBFA2T2, CBX5, CC2D1B, CCDC125, CCDC80, CCL28, CCNYL1, CD46, CD99L2, CDC5L, CDH22, CDK10, CDS2, CENATAC, CENPA, CENPC, CEP104, CEP89, CEP97, CFH, CGAS, CHEK1, CHKA, CHTOP, CLDN18, CLMN, CLN8, CLPX, CMBL, COA4, COPA, COPS2, COQ4, COX18, COX7B, CPM, CPN1, CPNE1, CPPED1, CPT1A, CRTC1, CSAD, CTSA, CTSB, CTSS, CYB5A, CYCS, CYP20A1, CYP2B6, CYP2E1, CYP3A7-CYP3A51P, CYP4F3, CYP4X1, DAP3, DBT, DCAF16, DDX56, DENND6A, DESI1, DFFA, DHDDS, DHFR, DHFR2, DHODH, DMAC2L, DMGDH, DNAJC21, DNAJC22, DNAJC24, DPYS, DR1, DRC8, DTWD2, ECHDC2, EEF2K, EFNA1, EHD4, EIF2AK2, EIF2B1, EIF2S3, EIF3K, EMC10, EML2, ENOSF1, ENSA, ERO1A, ESRRA, EXOSC6, F11R, F2, FAABTP, FADS2, FAM114A1, FAM180A, FAM20B, FASTK, FBXL4, FBXO27, FBXW8, FCF1, FCGRT, FDPS, FGG, FGL1, FHDC1, FHIT, FOXK1, FOXRED2, FPGS, FRMD3, GABPB2, GAS2L3, GATC, GATD1, GBP3, GBP4, GCKR, GCLC, GDPD1, GFOD2, GGA2, GGCX, GINS1, GIPC1, GJC1, GK5, GLRX3, GLYAT, GM2A, GMPS, GOLGA3, GOT1, GPC6, GPLD1, GPN2, GPR157, GPR75-ASB3, GPT2, GRAMD4, GRHPR, GRK3, GRSF1, GSDMB, GSK3B, GSR, GTF2H3, H2AZ2, H4C8, H6PD, HAGH, HAL, HAMP, HAVCR2, HELLS, HINT1, HLA-DOA, HMGB1, HNF4A, HOMER2, HOOK3, HP1BP3, HPD, HPN, HPX, HS1BP3, HSD17B13, HSD17B14, HSD17B6, HSPA4L, HSPD1, IBA57, ICE2, ICMT, IFNAR1, IFT22, IFT25, IKZF3, IL17RA, INIP, INPP5B, INTS11, ITPA, IYD, KCNC4, KCNJ14, KIAA1143, KICS2, KIF1C, KIFC3, KLF15, KLHL23, KLHL27, KNL1, L2HGDH, LAMTOR3, LGSN, LMAN1, LNPK, LONP2, LPP, LRCH3, LRIG2, LRP5, LYRM2, LYRM7, LZIC, LZTS2, MAGT1, MAN1A1, MAPK13, MAPK8, MAPKAPK5, MAVS, MBOAT7, MCCC1, MCM4, MCUR1, MDM4, MED18, MED21, MED28, MESD, METTL16, METTL2A, METTL2B, METTL6, MFSD2A, MGAT4A, MIER1, MIGA1, MINDY1, MLEC, MLXIPL, MMACHC, MOCOS, MOGAT2, MOGAT3, MOV10, MPHOSPH8, MPRIP, MPST, MRE11, MREG, MRPS21, MRPS30, MRPS5, MRTO4, MSR1, MTCL2, MVD, MVP, MYO10, N4BP2L2, NAA30, NAAA, NACA, NASP, NBPF11, NBPF12, NBPF14, NCMAP, NDE1, NDUFB1, NDUFB7, NDUFS1, NDUFS2, NDUFV3, NECAB2, NEIL1, NEU1, NFAM1, NFATC2IP, NIBAN1, NICN1, NMRAL1, NOL9, NOM1, NOP58, NPLOC4, NR2F6, NR5A2, NSUN3, NSUN7, NUGGC, NUP155, NUP42, NUP43, NUP85, OCLN, OGA, OGFOD3, OPA3, ORC2, OSGIN1, OSTM1, PAICS, PATJ, PAWR, PBLD, PCCB, PDCL, PDE11A, PDE12, PDIA6, PDK1, PDP2, PEBP1, PEX13, PEX26, PFDN5, PGAM5, PGPEP1, PGS1, PHACTR4, PHAX, PHF7, PIEZO1, PIPOX, PJA2, PLBD2, PLCXD1, PLEKHA2, PLEKHG2, PLIN2, PLIN5, PLXDC2, PLXNA3, PNPLA3, POFUT4, POLG2, POLR1A, POLR1B, POLR1D, POLR2D, POU5F1, PPIA, PPIL3, PPM1K, PPM1L, PPP1R12B, PPP6R2, PRKAR2A, PRKCSH, PROC, PRODH2, PRPSAP1, PRXL2A, PSD4, PSMA5, PSMB2, PSMD12, PSMD4, PSPN, PTER, PTGIS, PTGR1, PUM2, PUS7L, PXMP4, QDPR, QPCTL, QPRT, QRSL1, QTRT1, RAB11FIP4, RAB17, RAB2B, RAD1, RALGAPA2, RBBP9, RBM28, RBM39, RBM5, RBSN, RCL1, RGN, RHBG, RIC8B, RIGI, RILPL1, RINL, RIPPLY3, RNF149, RNF19A, RNF213, RNF216, RNPEP, RPAP2, RPL13, RPL14, RPL23, RPL27A, RPL28, RPL37A, RPL7L1, RPP14, RPS13, RPS19, RPS20, RPS25, RPS8, RRP36, RSL1D1, SAMD5, SANBR, SAR1A, SCARB1, SCO1, SDE2, SDF4, SDHAF4, SDHC, SDS, SELENBP1, SELENOO, SELENOP, SERBP1, SERPINF2, SERPING1, SFT2D2, SGK2, SGPP2, SH3BP2, SHANK2, SHC1, SHE, SIN3B, SKA1, SLC12A6, SLC16A7, SLC17A4, SLC19A3, SLC20A2, SLC25A16, SLC25A29, SLC25A3, SLC25A33, SLC26A2, SLC27A5, SLC33A1, SLC35A3, SLC35D4, SLC35E3, SLC35F5, SLC38A10, SLC38A3, SLC39A14, SLC6A16, SMPD4, SMYD4, SNRNP35, SNRPD3, SNX1, SNX12, SNX22, SOAT1, SOD2, SPAG9, SPC24, SPCS3, SPPL2A, SPRING1, SPRYD7, SRFBP1, SRP9, SSH1, SSR3, ST3GAL2, STEEP1, STK32C, STK35, STK4, STX2, STX4, SULT1C2, SULT2A1, SUMF2, SURF4, SYAP1, SYNRG, SYPL2, SYT7, TADA2A, TAF13, TAF1D, TAF8, TAPBP, TATDN3, TBC1D8, TCEA3, TEP1, TERT, TFDP2, TFR2, TGOLN2, TIAL1, TIMM29, TIMM50, TLCD2, TM4SF4, TMEM119, TMEM127, TMEM156, TMEM192, TMEM242, TMOD3, TMPO, TMT1A, TNFRSF9, TOP3A, TOR1AIP2, TPST2, TRAPPC4, TRIM24, TRIM27, TRIM50, TRIM56, TRIM69, TRIR, TRMT2B, TRMT9B, TRUB2, TSLIG3C, TSSK6, TTC9C, TTPA, TXNDC15, TYK2, UBA2, UBXN2A, UBXN7, UFD1, UGGT1, UPB1, UPF3A, UPP1, UTP14C, UTP6, VHL, VOPP1, VPS29, VPS41, VPS52, VPS53, VSIG1, VSIG10, WDR12, WDR31, WDR4, WIPF2, XIAP, XKR6, XPNPEP3, XPOT, XRCC2, XTBD1, XYLB, YIPF4, YJU2B, ZBTB37, ZC3HAV1, ZDHHC20, ZFAND2A, ZFP14, ZFP30, ZIC1, ZKSCAN1, ZNF101, ZNF121, ZNF141, ZNF155, ZNF264, ZNF320, ZNF329, ZNF397, ZNF426, ZNF429, ZNF43, ZNF432, ZNF44, ZNF440, ZNF470, ZNF517, ZNF518A, ZNF529, ZNF554, ZNF566, ZNF568, ZNF611, ZNF621, ZNF623, ZNF639, ZNF652, ZNF69, ZNF701, ZNF708, ZNF714, ZNF718, ZNF737, ZNF776, ZNF780B, ZNF813, ZNF83, ZNF844, ZNF875, ZNF91, ZNHIT6, ZSWIM1, ZYG11A, ZYG11B
Column: 42003_2024_6520_MOESM4_ESM.csv--gene1

Genes (661): A1CF, AAK1, AARS1, ABCC2, ABCC6, ABCF1, ABHD18, ABHD3, ACBD4, ACER3, ACSL1, ACSM2A, ADAM19, AFMID, AHR, AK3, AKT3, ALAS1, ALDH1L1, ALDH2, ALDH7A1, ANAPC16, ANXA4, AP1S3, AP2A1, AP3S2, AP4S1, AP5B1, APBA3, APOBEC3D, APOC1, APOE, APOH, APOL1, APOL6, APOOL, ARHGAP29, ARPC1A, ARRDC2, ARSD, ARSL, ASGR2, ASL, ASS1, ATG12, ATG14, AUH, AZGP1, BCAT2, BCL2L14, BCLAF3, BDH1, BICRAL, BLTP3B, BMPR1A, BPNT1, BRCA2, BRI3BP, C11orf58, C19orf12, C1GALT1, C1RL, C2CD4A, C2orf72, C3, C4BPB, C5AR2, C6orf132, CA5A, CA5B, CABYR, CASP10, CASP8, CBFA2T2, CBX5, CC2D1B, CCDC125, CCDC80, CCL28, CCNI, CCNYL1, CD46, CD99L2, CDC5L, CDH22, CDK10, CDS2, CENATAC, CENPA, CENPC, CEP104, CEP89, CEP97, CFH, CGAS, CHEK1, CILK1, CLDN18, CLMN, CLN8, CLPX, CMBL, COG8, COPS2, COQ4, COX18, COX7B, CPM, CPN1, CPNE1, CPPED1, CPT1A, CRTC1, CSAD, CTSA, CTSB, CTSS, CYB5A, CYCS, CYP20A1, CYP2B6, CYP2E1, CYP3A7-CYP3A51P, CYP4F3, CYP4X1, DAP3, DBT, DCAF16, DDX56, DENND6A, DESI1, DFFA, DHDDS, DHFR, DHFR2, DHODH, DMGDH, DNAJC21, DNAJC22, DNAJC24, DPYS, DR1, DRC8, ECHDC2, EEF2K, EFNA1, EIF2AK2, EIF2B1, EIF2S1, EIF2S3, ELOVL5, EML2, ENAH, ENOSF1, ENSA, EPG5, ERO1A, EXOSC6, F11R, F2, FAABTP, FADS2, FAM180A, FAM20B, FARP1, FASTK, FBXL20, FBXL4, FBXO27, FBXO9, FBXW8, FCF1, FCGRT, FDPS, FGD6, FGG, FHDC1, FHIT, FN3K, FOXK1, FOXRED2, FRMD3, FRRS1, GABPB2, GAS2L3, GATAD1, GATC, GATD1, GBP3, GBP4, GCKR, GCLC, GDPD1, GFOD2, GGA2, GGCX, GINS1, GJC1, GLRX3, GLYAT, GM2A, GMPS, GOLGA3, GOT1, GPATCH2L, GPC6, GPLD1, GPN2, GPR157, GPR75-ASB3, GPT2, GRAMD4, GRHPR, GRK3, GRSF1, GSR, GTF2H3, H2AZ2, H4C8, H6PD, HAGH, HAL, HAMP, HAVCR2, HELLS, HINT1, HLA-DOA, HMGB1, HNF4A, HOMER2, HP1BP3, HPD, HPN, HPX, HSD17B13, HSD17B14, HSD17B6, HSPA4L, HSPD1, ICE2, ICMT, IFNAR1, IFT22, IFT25, IKZF3, INHBE, INIP, INPP5B, INTS11, ITPA, IYD, KAT8, KCNJ14, KIAA0930, KIAA1143, KIF1C, KIFC1, KIFC3, KLF15, KLHL23, KLHL27, KNL1, KYNU, L2HGDH, LAMTOR3, LGSN, LMAN1, LNPK, LONP2, LPP, LRCH3, LRP5, LRRN4CL, LYRM2, LYRM7, LZIC, LZTS2, MAPK13, MAPK8, MAPKAPK5, MAVS, MBOAT7, MCM4, MCRIP1, MCUR1, MDM4, MED13, MED18, MED21, MED28, MESD, METTL16, METTL2A, METTL2B, METTL6, MFSD2A, MGAT4A, MIER1, MIGA1, MINDY1, MLXIPL, MMACHC, MOCOS, MOGAT2, MOGAT3, MOV10, MPHOSPH8, MPRIP, MPST, MRE11, MREG, MRNIP, MRPS21, MRPS30, MRPS5, MSR1, MTCL2, MTDH, MVD, MVP, N4BP2, N4BP2L2, NAA30, NAAA, NACA, NARF, NASP, NBPF11, NBPF14, NCBP3, NCMAP, NDE1, NDUFB1, NDUFS1, NDUFS2, NDUFV3, NECAB2, NEIL1, NFAM1, NFATC2IP, NFIC, NIBAN1, NICN1, NMRAL1, NOL9, NOM1, NOP58, NPLOC4, NR5A2, NSUN3, NUGGC, NUP155, NUP42, NUP43, NUP85, OCLN, OGFOD3, OPA3, ORC2, OSGIN1, OSTM1, PAICS, PATJ, PAWR, PBLD, PCCB, PDCL, PDE11A, PDE12, PDP2, PEBP1, PEX13, PEX26, PFDN5, PGAM5, PGPEP1, PGS1, PHACTR4, PHAX, PHF7, PIEZO1, PIGH, PIP4K2B, PLBD2, PLCXD1, PLEKHA2, PLEKHG2, PLIN2, PLIN5, PLXDC2, PLXNA3, PMS2, PNPLA3, POFUT4, POLG2, POLR1A, POLR1D, POLR2D, POU5F1, PPIA, PPIE, PPIL3, PPM1K, PPM1L, PPP1R12B, PPP6R2, PRKAR2A, PRKCSH, PRODH2, PRPSAP1, PRXL2A, PSD4, PSMA5, PSMB2, PSMD12, PSME3IP1, PSPN, PTGIS, PTGR1, PUM2, PURB, PUS7L, PXMP4, QDPR, QPCTL, QPRT, RAB11FIP4, RAB17, RAB2B, RAD1, RALGAPA2, RBBP9, RBM28, RBM39, RBM5, RBSN, RBX1, RCL1, RGN, RHBG, RIGI, RILPL1, RINL, RIPPLY3, RNF149, RNF19A, RNF213, RNF216, RPAP2, RPL13, RPL14, RPL23, RPL27A, RPL28, RPL37A, RPL7L1, RPP14, RPS19, RPS20, RPS8, RPS9, RRP36, RSL1D1, SAMD5, SANBR, SAR1A, SCARB1, SDE2, SDHAF4, SDHC, SDS, SEC16A, SELENOO, SELENOP, SERBP1, SERPINF2, SFT2D2, SFXN5, SGK2, SGPP2, SH3BP2, SHANK2, SHC1, SHE, SIN3B, SKA1, SLC16A7, SLC17A4, SLC19A3, SLC20A2, SLC25A16, SLC25A3, SLC25A33, SLC26A2, SLC27A5, SLC33A1, SLC35A3, SLC35D4, SLC35E3, SLC35F5, SLC38A10, SLC38A3, SLC39A14, SLC6A16, SMPD4, SMTN, SMYD4, SNRPD3, SNX1, SNX12, SNX22, SOAT1, SOD2, SPAG9, SPC24, SPPL2A, SPRING1, SPRYD7, SRFBP1, SRP9, SSH1, SSR3, SSR4, ST3GAL2, STEEP1, STK32C, STK35, STK4, STX2, STX4, SULT2A1, SUMF2, SYAP1, SYNRG, SYPL2, TADA2A, TAF13, TAF1D, TAF8, TAPBP, TATDN3, TCEA3, TCIRG1, TENT2, TEP1, TERT, TFDP2, TFR2, TGM2, TGOLN2, TIAL1, TIMM29, TIMM50, TLCD2, TMEM119, TMEM127, TMEM156, TMEM192, TMEM242, TMOD3, TMPO, TMT1A, TNFRSF9, TOP3A, TOR1AIP2, TPMT, TPST2, TRAPPC4, TRIM27, TRIM50, TRIM56, TRIM65, TRIM69, TRMT2B, TRMT9B, TRUB2, TTC9C, TTPA, TXNDC15, UBA2, UBXN2A, UBXN7, UCKL1, UFD1, UGGT1, ULK1, UPF3A, UPP1, UTP6, VHL, VOPP1, VPS41, VPS52, VPS53, VSIG1, VSIG10, WDR12, WDR31, WDR4, WIPF2, XIAP, XKR6, XPNPEP3, XPOT, XRCC2, XTBD1, XYLB, YIPF4, YJU2B, ZBTB25, ZDHHC20, ZFAND2A, ZFP14, ZFP30, ZHX1-C8orf76, ZIC1, ZNF101, ZNF121, ZNF155, ZNF264, ZNF320, ZNF326, ZNF329, ZNF397, ZNF426, ZNF429, ZNF43, ZNF432, ZNF44, ZNF440, ZNF470, ZNF517, ZNF518A, ZNF525, ZNF528, ZNF529, ZNF554, ZNF562, ZNF566, ZNF568, ZNF611, ZNF621, ZNF623, ZNF639, ZNF652, ZNF69, ZNF701, ZNF708, ZNF737, ZNF765, ZNF776, ZNF780B, ZNF813, ZNF83, ZNF844, ZNF875, ZNF91, ZNHIT6, ZSWIM1, ZYG11A, ZYG11B
Column: 42003_2024_6520_MOESM4_ESM.csv--gene2

Genes (867): A1CF, AAK1, AARS1, ABCA5, ABCC2, ABCC3, ABCC6, ABCF1, ABHD18, ABHD3, ACBD4, ACER3, ACOX1, ACSL1, ACSM2A, ADAM19, ADAP2, ADHFE1, AFMID, AHR, AK3, AKAP9, AKT3, ALAS1, ALDH1L1, ALDH2, ALDH7A1, ANAPC16, ANKRD52, ANXA4, AP1S3, AP2A1, AP3S2, AP4S1, AP5B1, APBA3, APOBEC3D, APOC1, APOH, APOL1, APOL6, APOOL, ARHGAP26, ARHGAP29, ARPC1A, ARRDC2, ARSD, ARSL, ASGR2, ASL, ASPSCR1, ASS1, ATAD3C, ATG12, ATG14, AUH, AZGP1, AZIN1, B3GNT3, BCAT1, BCAT2, BCL2L14, BCL3, BDH1, BICDL2, BLTP3B, BMPR1A, BNIP3, BORCS8-MEF2B, BPNT1, BRCA2, BRI3BP, BSDC1, C11orf58, C17orf67, C19orf12, C1GALT1, C1RL, C21orf58, C2CD4A, C2orf72, C3, C4BPA, C4BPB, C5AR2, C6orf132, C6orf62, C8A, CA5A, CA5B, CABYR, CASP10, CASP8, CBFA2T2, CBX5, CC2D1B, CCDC125, CCDC13, CCDC28A, CCDC57, CCDC80, CCL28, CCNI, CCNYL1, CD46, CD99L2, CDC5L, CDH22, CDK10, CDS2, CELF1, CENATAC, CENPA, CENPC, CEP104, CEP89, CEP97, CFH, CFLAR, CGAS, CHEK1, CHID1, CHKA, CHTOP, CILK1, CINP, CLDN18, CLMN, CLN8, CLPX, CMBL, CNTNAP3, COA4, COG3, COG8, COPA, COPS2, COQ4, COX18, COX7B, CPM, CPN1, CPNE1, CPPED1, CPT1A, CRTC1, CSAD, CTC1, CTSA, CTSB, CTSC, CTSS, CYB5A, CYCS, CYP1A2, CYP20A1, CYP2B6, CYP2E1, CYP3A7-CYP3A51P, CYP4F3, CYP4X1, DAP3, DBT, DCAF16, DCLRE1C, DCUN1D4, DDX56, DEAF1, DENND6A, DESI1, DFFA, DHDDS, DHFR, DHFR2, DHODH, DMAC2L, DMGDH, DMTF1, DNAJC21, DNAJC22, DNAJC24, DPYS, DR1, DRC8, DTWD2, ECHDC2, ECHS1, EEF2K, EFNA1, EHD4, EIF2AK2, EIF2B1, EIF2B5, EIF2S1, EIF2S3, EIF3K, EIF4EBP2, EMC10, EML2, ENAH, ENOSF1, ENSA, EPG5, ERO1A, ESRRA, EXOC5, EXOG, EXOSC6, F11R, F2, FAABTP, FADS2, FADS6, FAM114A1, FAM180A, FAM20B, FARP1, FASTK, FBH1, FBXL20, FBXL4, FBXO27, FBXW8, FCF1, FCGRT, FDPS, FGD6, FGG, FGL1, FHDC1, FHIT, FITM2, FOXK1, FOXO3, FOXRED2, FPGS, FRMD3, FRRS1L, GABPB1, GABPB2, GAS2L3, GATC, GATD1, GBP3, GBP4, GCKR, GCLC, GDPD1, GEM, GEMIN6, GFOD2, GFPT1, GGA2, GGCX, GHR, GINS1, GIPC1, GIPC2, GJC1, GK5, GLDN, GLRX3, GLYAT, GM2A, GMEB1, GMPS, GOLGA3, GOT1, GPATCH2L, GPC6, GPLD1, GPN2, GPR132, GPR157, GPR75-ASB3, GPT2, GRAMD4, GRHPR, GRK3, GRSF1, GSDMB, GSK3B, GSR, GTF2H3, H2AZ2, H4C8, H6PD, HADHB, HAGH, HAL, HAMP, HAVCR2, HDIP1, HELLS, HINT1, HLA-DOA, HM13, HMGB1, HNF4A, HOMER2, HOOK3, HP1BP3, HPD, HPN, HPX, HS1BP3, HSD17B13, HSD17B14, HSD17B6, HSPA4L, HSPD1, IBA57, ICE2, ICMT, IFNAR1, IFT22, IFT25, IKZF3, IL12RB1, IL17RA, INHBE, INIP, INPP5B, INTS11, ITPA, IVD, IYD, JMJD6, KAT8, KCNC4, KCNJ14, KIAA0930, KIAA1143, KICS2, KIF1C, KIFC1, KIFC3, KLF15, KLHL23, KLHL27, KNL1, KYNU, L2HGDH, LAMTOR3, LGSN, LIPG, LMAN1, LNPK, LONP2, LPP, LRCH3, LRIG2, LRP5, LYRM2, LYRM7, LYST, LZIC, LZTS2, MAGT1, MAN1A1, MAPDA, MAPK13, MAPK8, MAPKAPK5, MAST4, MAVS, MBOAT7, MCCC1, MCM4, MCUR1, MDM4, MECR, MED13, MED18, MED21, MED28, MESD, METTL16, METTL2A, METTL2B, METTL6, MFSD2A, MGAT4A, MGST1, MIER1, MIGA1, MILR1, MINDY1, MLEC, MLXIPL, MMACHC, MOB3A, MOCOS, MOGAT2, MOGAT3, MOV10, MPHOSPH8, MPLKIP, MPRIP, MPST, MRE11, MREG, MRPL20, MRPL52, MRPS21, MRPS30, MRPS5, MRTO4, MS4A6A, MSR1, MTCL2, MTDH, MVD, MVP, MYO10, N4BP2L2, NAA30, NAAA, NACA, NADK2, NARF, NASP, NBPF11, NBPF12, NBPF14, NCBP3, NCMAP, NDE1, NDUFB1, NDUFB7, NDUFS1, NDUFS2, NDUFV3, NECAB2, NEIL1, NEU1, NEU3, NFAM1, NFAT5, NFATC2IP, NFIC, NIBAN1, NICN1, NKD1, NMRAL1, NOL9, NOM1, NOP58, NPLOC4, NR2F6, NR5A2, NSA2, NSUN3, NSUN7, NUGGC, NUP155, NUP42, NUP43, NUP85, OCLN, OGA, OGFOD3, OPA3, ORC2, OSGIN1, OSTM1, OTUD7B, PAICS, PALMD, PATJ, PAWR, PBLD, PCCB, PCF11, PDCL, PDE11A, PDE12, PDIA6, PDK1, PDP2, PEBP1, PEX13, PEX26, PFDN5, PGAM5, PGPEP1, PGS1, PHACTR4, PHAX, PHF7, PHYH, PIEZO1, PIP4K2B, PIPOX, PJA2, PKNOX1, PLBD2, PLCXD1, PLEKHA2, PLEKHG2, PLIN2, PLIN5, PLXDC2, PLXNA3, PLXND1, PNPLA3, POFUT4, POLE2, POLG2, POLR1A, POLR1B, POLR1D, POLR2D, POU2F1, POU5F1, PPIA, PPIE, PPIF, PPIL3, PPM1K, PPM1L, PPP1R12B, PPP6R2, PRELID2, PRKAR2A, PRKCSH, PROC, PRODH2, PRPSAP1, PRRG4, PRXL2A, PSD4, PSMA5, PSMB2, PSMD12, PSMD4, PSME3IP1, PSPN, PTER, PTGIS, PTGR1, PTK6, PTPN18, PUM2, PUS7L, PXMP4, QDPR, QPCTL, QPRT, QRSL1, QTRT1, RAB11FIP4, RAB17, RAB2B, RAD1, RALGAPA2, RBBP9, RBM28, RBM39, RBM5, RBSN, RBX1, RCL1, RGL3, RGN, RHBG, RHOA, RIC8B, RIGI, RILPL1, RINL, RIPPLY3, RNF135, RNF149, RNF19A, RNF213, RNF216, RNF34, RNPEP, RPAP2, RPL13, RPL14, RPL23, RPL27A, RPL28, RPL37A, RPL7L1, RPP14, RPS13, RPS19, RPS20, RPS25, RPS29, RPS8, RPS9, RRP36, RSL1D1, SAMD5, SANBR, SAR1A, SCARB1, SCO1, SDC4, SDE2, SDF4, SDHAF4, SDHC, SDS, SEC14L4, SELENBP1, SELENOO, SELENOP, SELENOT, SERBP1, SERPINF2, SERPING1, SF3B3, SFT2D2, SFXN2, SFXN5, SGK2, SGPP1, SGPP2, SH3BP2, SHANK2, SHC1, SHE, SIGLEC9, SIN3B, SIRAL2, SKA1, SLC12A6, SLC16A7, SLC17A4, SLC19A3, SLC20A2, SLC25A16, SLC25A27, SLC25A29, SLC25A3, SLC25A33, SLC25A45, SLC26A2, SLC27A5, SLC28A1, SLC33A1, SLC35A3, SLC35D4, SLC35E3, SLC35F5, SLC38A10, SLC38A3, SLC39A14, SLC43A1, SLC66A1, SLC6A16, SLC7A2, SMIM14, SMPD4, SMYD4, SNAPC1, SNIP1, SNRNP35, SNRPD1, SNRPD3, SNX1, SNX12, SNX22, SOAT1, SOD2, SON, SPAG9, SPC24, SPCS3, SPON2, SPPL2A, SPRING1, SPRYD7, SQSTM1, SRD5A1, SRFBP1, SRP54, SRP9, SSH1, SSR3, ST3GAL2, STAT3, STEEP1, STK32C, STK35, STK4, STON1-GTF2A1L, STX2, STX4, SULT1C2, SULT2A1, SUMF2, SURF4, SYAP1, SYNRG, SYPL2, SYT2, SYT7, TADA2A, TAF13, TAF1D, TAF8, TAPBP, TATDN3, TBC1D8, TCEA3, TCIRG1, TEAD1, TENT2, TEP1, TERT, TFDP2, TFR2, TGM2, TGOLN2, TIAL1, TIAM2, TIMM29, TIMM50, TLCD2, TM4SF4, TMED5, TMEM119, TMEM120B, TMEM127, TMEM156, TMEM192, TMEM242, TMEM59, TMOD3, TMPO, TMT1A, TNFRSF9, TOP3A, TOR1AIP1, TOR1AIP2, TPMT, TPST2, TPT1, TRAPPC4, TRIM24, TRIM27, TRIM50, TRIM56, TRIM65, TRIM69, TRIR, TRMT2B, TRMT9B, TRUB2, TSLIG3C, TSSK6, TTC38, TTC39B, TTC9C, TTF2, TTPA, TXNDC15, TYK2, UBA2, UBXN2A, UBXN7, UCKL1, UFD1, UGGT1, ULK1, UPB1, UPF3A, UPP1, UQCC5, UTP14C, UTP6, VHL, VOPP1, VPS29, VPS41, VPS52, VPS53, VSIG1, VSIG10, VTI1A, WDR12, WDR31, WDR4, WDR6, WDR74, WIPF2, XBP1, XIAP, XKR6, XPNPEP3, XPOT, XRCC2, XTBD1, XYLB, YIPF4, YJU2B, ZBTB25, ZBTB3, ZBTB37, ZBTB42, ZC3H14, ZC3HAV1, ZDHHC20, ZDHHC7, ZFAND2A, ZFP14, ZFP30, ZIC1, ZKSCAN1, ZNF101, ZNF121, ZNF141, ZNF155, ZNF207, ZNF264, ZNF320, ZNF326, ZNF329, ZNF397, ZNF426, ZNF429, ZNF43, ZNF432, ZNF44, ZNF440, ZNF470, ZNF517, ZNF518A, ZNF525, ZNF528, ZNF529, ZNF554, ZNF562, ZNF566, ZNF568, ZNF611, ZNF621, ZNF623, ZNF639, ZNF652, ZNF669, ZNF69, ZNF701, ZNF708, ZNF714, ZNF718, ZNF737, ZNF761, ZNF765, ZNF776, ZNF780B, ZNF813, ZNF83, ZNF844, ZNF875, ZNF91, ZNHIT6, ZSWIM1, ZSWIM7, ZYG11A, ZYG11B
Column: 42003_2024_6520_MOESM5_ESM.csv--gene1; 42003_2024_6520_MOESM6_ESM.xlsx-Fig2-Unnamed_2

Genes (878): A1CF, AAK1, AARS1, ABCA5, ABCC2, ABCC3, ABCC6, ABCF1, ABHD18, ABHD3, ACBD4, ACER3, ACOT13, ACOX1, ACSL1, ACSM2A, ADAM19, ADARB1, ADHFE1, AFG2A, AFMID, AHR, AK3, AKAP9, AKT3, ALAS1, ALDH1L1, ALDH2, ALDH7A1, ANAPC16, ANKRD52, ANXA4, AP1S3, AP2A1, AP3S2, AP4S1, AP5B1, APBA3, APOBEC3D, APOC1, APOE, APOH, APOL1, APOL6, APOOL, ARHGAP26, ARHGAP29, ARPC1A, ARRDC2, ARSA, ARSD, ARSL, ASGR2, ASH2L, ASL, ASPSCR1, ASS1, ATG12, ATG14, AUH, AZGP1, AZIN1, B3GNT3, BCAT1, BCAT2, BCL2L10, BCL2L14, BCL3, BCLAF3, BDH1, BICDL2, BICRAL, BLTP3B, BMPR1A, BPNT1, BRCA2, BRI3BP, C11orf58, C17orf67, C19orf12, C1GALT1, C1RL, C21orf58, C2CD4A, C2orf72, C3, C3orf38, C4BPB, C5AR2, C6orf132, C6orf62, CA5A, CA5B, CABYR, CASP10, CASP8, CBFA2T2, CBX5, CC2D1B, CCDC120, CCDC125, CCDC13, CCDC28A, CCDC57, CCDC80, CCL28, CCNI, CCNYL1, CD46, CD99L2, CDC5L, CDH22, CDK10, CDS2, CELF1, CENATAC, CENPA, CENPC, CEP104, CEP70, CEP78, CEP89, CEP97, CFH, CFI, CFLAR, CGAS, CHD3, CHEK1, CHID1, CILK1, CINP, CLDN18, CLMN, CLN8, CLPX, CMBL, COA4, COG3, COG8, COPS2, COQ4, COX18, COX7B, CPM, CPN1, CPNE1, CPPED1, CPT1A, CRTC1, CSAD, CTC1, CTIF, CTSA, CTSB, CTSS, CYB5A, CYCS, CYP1A2, CYP20A1, CYP2B6, CYP2E1, CYP3A7-CYP3A51P, CYP4F3, CYP4X1, DAP3, DBT, DCAF16, DCLRE1C, DCUN1D4, DDX56, DENND1A, DENND4C, DENND6A, DESI1, DFFA, DHDDS, DHFR, DHFR2, DHODH, DMAC2L, DMGDH, DMTF1, DNAJC21, DNAJC22, DNAJC24, DPYS, DR1, DRC8, DTWD2, DTX3L, DYNC1I1, ECHDC2, EEF1D, EEF2K, EFNA1, EHD4, EIF2AK2, EIF2B1, EIF2B5, EIF2S1, EIF2S3, EIF3K, EIF4EBP2, ELOVL5, EMC10, EML2, ENAH, ENOSF1, ENSA, EPG5, ERO1A, ESRRA, EXOG, EXOSC2, EXOSC6, F11R, F2, FAABTP, FADS2, FADS6, FAM114A1, FAM180A, FAM20B, FARP1, FASTK, FBH1, FBXL20, FBXL4, FBXO27, FBXO31, FBXO9, FBXW8, FCF1, FCGRT, FDPS, FGD6, FGG, FHDC1, FHIT, FITM2, FLNA, FN3K, FOXK1, FOXRED2, FPGS, FRMD3, FRRS1, FRRS1L, GABPB2, GAS2L3, GATAD1, GATC, GATD1, GBP3, GBP4, GCKR, GCLC, GDA, GDF15, GDPD1, GEM, GEMIN6, GFOD2, GFPT1, GGA2, GGCX, GHR, GINS1, GIPC1, GJC1, GK5, GLDN, GLRX3, GLUD2, GLYAT, GM2A, GMPS, GNL3L, GOLGA3, GOSR1, GOT1, GPATCH2L, GPC6, GPLD1, GPN2, GPR157, GPR75-ASB3, GPT2, GRAMD4, GRHPR, GRK3, GRSF1, GSDMB, GSK3B, GSR, GTF2H3, H2AZ2, H4C8, H6PD, HADHB, HAGH, HAL, HAMP, HAVCR2, HDIP1, HELLS, HINT1, HLA-DOA, HM13, HMGB1, HNF4A, HOMER2, HP1BP3, HPD, HPN, HPX, HS1BP3, HSD17B13, HSD17B14, HSD17B6, HSPA4L, HSPD1, ICE2, ICMT, IDUA, IFNAR1, IFT22, IFT25, IKZF3, IL12RB1, IL17RA, IL17RB, INHBE, INIP, INPP5B, INSIG1, INTS11, ITGB5, ITPA, IVD, IYD, JRK, KANK1, KAT8, KCNJ14, KIAA0930, KIAA1143, KIF1C, KIFC1, KIFC3, KLF15, KLHL23, KLHL27, KNL1, KYNU, L2HGDH, LAMTOR3, LGSN, LIPG, LMAN1, LNPK, LONP2, LPP, LRCH3, LRP5, LRRFIP2, LRRN4CL, LYRM2, LYRM7, LZIC, LZTS2, MAFK, MAGT1, MAN1A1, MAPK13, MAPK8, MAPKAPK5, MAST4, MAVS, MBOAT7, MCCC1, MCM4, MCRIP1, MCUR1, MDM4, MED13, MED18, MED21, MED28, MESD, METTL14, METTL16, METTL2A, METTL2B, METTL6, MFSD2A, MGAT4A, MIER1, MIGA1, MILR1, MINDY1, MLEC, MLXIPL, MMACHC, MOCOS, MOGAT2, MOGAT3, MOV10, MPHOSPH8, MPRIP, MPST, MRE11, MREG, MRNIP, MRPL52, MRPS21, MRPS30, MRPS5, MSR1, MTCL2, MTDH, MTSS1, MTUS1, MVD, MVP, N4BP2, N4BP2L2, NAA30, NAAA, NACA, NADK2, NARF, NASP, NBPF11, NBPF14, NCBP3, NCMAP, NDE1, NDUFB1, NDUFB7, NDUFS1, NDUFS2, NDUFV3, NECAB2, NEIL1, NEU1, NFAM1, NFAT5, NFATC2IP, NFIC, NIBAN1, NICN1, NMRAL1, NOL9, NOM1, NOP58, NPLOC4, NR2F6, NR5A2, NSUN3, NSUN7, NUGGC, NUP155, NUP42, NUP43, NUP85, OCLN, OGA, OGFOD3, ONECUT2, OPA3, ORC2, OSGIN1, OSTM1, PAICS, PARVB, PATJ, PAWR, PBLD, PCCB, PCF11, PDCL, PDE11A, PDE12, PDIA6, PDK1, PDP2, PEBP1, PECAM1, PEX13, PEX26, PFDN5, PGAM5, PGPEP1, PGS1, PHACTR4, PHAX, PHF7, PIEZO1, PIGH, PIP4K2B, PIPOX, PJA2, PKNOX1, PLBD2, PLCXD1, PLEKHA2, PLEKHG2, PLIN2, PLIN5, PLVAP, PLXDC2, PLXNA3, PMS2, PNPLA3, POFUT4, POLG2, POLR1A, POLR1B, POLR1D, POLR2D, POLR3D, POU5F1, PPARA, PPIA, PPIE, PPIL3, PPM1K, PPM1L, PPP1R12B, PPP6R2, PRELID2, PRKAR2A, PRKCSH, PROC, PRODH2, PRPSAP1, PRRG4, PRXL2A, PSD4, PSMA5, PSMB2, PSMD12, PSME3IP1, PSPN, PTER, PTGIS, PTGR1, PTPN18, PUM2, PURB, PUS7L, PXMP4, QDPR, QPCTL, QPRT, QRSL1, QTRT1, RAB11FIP4, RAB17, RAB1A, RAB2B, RAB5A, RAD1, RALGAPA2, RBBP9, RBM28, RBM3, RBM39, RBM5, RBSN, RBX1, RCL1, RGL3, RGN, RHBG, RHOA, RIC8B, RIGI, RILPL1, RINL, RIPPLY3, RNF135, RNF149, RNF19A, RNF213, RNF216, RPAP2, RPL13, RPL14, RPL23, RPL27A, RPL28, RPL37, RPL37A, RPL7L1, RPP14, RPS13, RPS19, RPS20, RPS25, RPS29, RPS8, RPS9, RRP36, RSL1D1, RSPH3, SACK1H, SAMD5, SANBR, SAR1A, SCARB1, SCO1, SDC4, SDE2, SDHAF4, SDHC, SDS, SEC14L4, SEC16A, SELENOO, SELENOP, SELENOT, SERBP1, SERPINF2, SFT2D2, SFXN2, SFXN5, SGK2, SGPP1, SGPP2, SH3BP2, SH3RF2, SHANK2, SHC1, SHE, SIGLEC9, SIN3B, SIRAL2, SKA1, SLC12A6, SLC16A7, SLC17A4, SLC17A5, SLC19A3, SLC20A2, SLC25A16, SLC25A27, SLC25A29, SLC25A3, SLC25A33, SLC26A2, SLC27A5, SLC28A1, SLC2A9, SLC33A1, SLC35A3, SLC35D4, SLC35E3, SLC35F5, SLC38A10, SLC38A3, SLC39A14, SLC66A2, SLC6A16, SLC7A2, SMIM14, SMPD4, SMTN, SMYD4, SNAPC1, SNRNP35, SNRPD1, SNRPD3, SNX1, SNX12, SNX22, SOAT1, SOD2, SON, SPAG9, SPC24, SPCS3, SPON2, SPPL2A, SPRING1, SPRYD7, SPTLC1, SQSTM1, SRD5A1, SRFBP1, SRP54, SRP9, SSH1, SSR3, SSR4, ST3GAL2, STAT3, STEEP1, STK32C, STK35, STK4, STON1-GTF2A1L, STX2, STX4, SULT1C2, SULT2A1, SUMF2, SURF4, SYAP1, SYNRG, SYPL2, SYT7, TAB3, TACC1, TADA2A, TAF13, TAF1D, TAF8, TAPBP, TATDN3, TCEA3, TCIRG1, TEAD1, TENT2, TEP1, TERT, TFDP2, TFR2, TGM2, TGOLN2, TIAL1, TIAM2, TIMM29, TIMM50, TLCD2, TM4SF4, TMEM119, TMEM127, TMEM154, TMEM156, TMEM192, TMEM230, TMEM242, TMOD3, TMPO, TMT1A, TNFRSF9, TOP1MT, TOP3A, TOR1AIP2, TOR1B, TPMT, TPST2, TRAPPC4, TRIM24, TRIM27, TRIM50, TRIM56, TRIM65, TRIM69, TRIR, TRMT2B, TRMT9B, TRUB2, TSLIG3C, TSSK6, TTC38, TTC39B, TTC9C, TTPA, TXNDC15, TYK2, UBA1, UBA2, UBXN2A, UBXN7, UCKL1, UFD1, UGGT1, UGT2B4, ULK1, UPB1, UPF3A, UPP1, UQCC5, UTP6, UVSSA, VHL, VOPP1, VPS41, VPS52, VPS53, VSIG1, VSIG10, VTI1A, WDR12, WDR31, WDR4, WDR6, WHRN, WIPF2, XBP1, XIAP, XKR6, XPNPEP3, XPOT, XRCC2, XTBD1, XYLB, YIPF4, YJU2B, ZBTB25, ZBTB42, ZC3HAV1, ZDHHC20, ZDHHC7, ZFAND2A, ZFP14, ZFP30, ZHX1-C8orf76, ZIC1, ZKSCAN1, ZNF101, ZNF121, ZNF141, ZNF155, ZNF264, ZNF275, ZNF318, ZNF320, ZNF326, ZNF329, ZNF397, ZNF426, ZNF429, ZNF43, ZNF432, ZNF44, ZNF440, ZNF470, ZNF517, ZNF518A, ZNF525, ZNF528, ZNF529, ZNF554, ZNF557, ZNF562, ZNF566, ZNF568, ZNF611, ZNF621, ZNF623, ZNF639, ZNF652, ZNF69, ZNF701, ZNF708, ZNF714, ZNF718, ZNF737, ZNF761, ZNF765, ZNF776, ZNF780B, ZNF813, ZNF83, ZNF844, ZNF875, ZNF91, ZNHIT6, ZSCAN9, ZSWIM1, ZSWIM7, ZYG11A, ZYG11B
Column: 42003_2024_6520_MOESM5_ESM.csv--gene2; 42003_2024_6520_MOESM6_ESM.xlsx-Fig2-Unnamed_3

Genes (14): CD274, CTLA4, HAVCR2, IFNG, IL10, IL2, LAG3, PDCD1, TBX21, TCF7, TGFB1, TIGIT, TNF, TOX
Column: 42003_2024_6520_MOESM6_ESM.xlsx-Fig6-Fig6A

Genes (5): B2M, CD274, HLA-A, HLA-B, HLA-C
Column: 42003_2024_6520_MOESM6_ESM.xlsx-Fig6-Fig6B

Genes (392): ACKR5, ACSM2A, ACSM5, ADAM23, ADAMTS16, ADGRB2, ADH1A, ADH1B, ADH1C, ADH4, ADORA1, ADRA1A, ADRB1, AFM, AKR7A3, ALDH2, AMDHD1, ANLN, ANO9, ANXA10, AOX1, APOA1, APOA5, APOF, ARHGAP11A, ARID3A, ASF1B, ASPDH, ASPG, ASPM, ATAD5, ATP8A2, AURKB, AZGP1, BCAT1, BIRC5, BLM, BMPER, BUB1, BUB1B, C11orf96, C12orf75, C1R, C6, C7, C8A, C8B, C9, CA9, CBX2, CCNA2, CCNB1, CCNB2, CD14, CDC20, CDC25A, CDC25C, CDC45, CDC6, CDC7, CDCA2, CDCA3, CDCA5, CDCA7, CDCA8, CDK1, CDKN3, CENPA, CENPE, CENPF, CENPI, CENPK, CENPL, CENPM, CENPW, CEP55, CES5A, CFHR3, CFI, CHAF1B, CHEK1, CIP2A, CKAP2L, CLSPN, CNDP1, CNIH2, CNR1, CNTNAP1, COLEC10, CRHBP, CTNNA3, CTSV, CTXN1, CXCL2, CYP1A2, CYP2A6, CYP2B6, CYP2C8, CYP2C9, CYP2E1, CYP39A1, CYP3A4, CYP4A11, CYP4A22, CYP4F2, CYP8B1, DBN1, DDIAS, DEPDC1, DEPDC1B, DEPDC7, DHODH, DKK1, DLGAP5, DNASE1L3, DNMT3B, DPT, DTL, DUSP9, E2F2, E2F7, E2F8, ECT2, EGLN3, ELOVL4, ELOVL7, EME1, ENPP6, ERCC6L, ESCO2, ESR1, EXO1, F9, FAM171A2, FANCB, FANCD2, FANCI, FBLN1, FBXO43, FCN2, FCN3, FGA, FGB, FGG, FGL1, FITM1, FLNC, FOSB, FOXM1, FOXN4, FRAS1, FTCD, G6PD, GADD45B, GADD45G, GAL3ST1, GGT5, GINS1, GINS4, GLOD5, GLYAT, GLYATL1, GNA14, GPAT2, GPC2, GPSM2, GSTM5, GTSE1, GXYLT2, HAMP, HAND2, HASPIN, HBA2, HBB, HELLS, HGFAC, HJURP, HMMR, HP, HPX, HSD17B6, IGDCC4, IGF2BP1, IGF2BP3, IGFBP1, IGSF3, IL33R, INAVA, INMT, KCNH2, KCNK17, KIF11, KIF14, KIF15, KIF18A, KIF18B, KIF20A, KIF23, KIF2C, KIF4A, KIFC1, KLHL30, KLKB1, KMO, KNTC1, LCAT, LDHD, LPA, LRCOL1, LRG1, LRP4, LRP8, LYVE1, MAD2L1, MAP3K15, MATN3, MBL2, MCM10, MCM2, MCOLN3, MELK, MEX3A, MFAP2, MFAP4, MFSD2A, MKI67, MOGAT2, MT-ND6, MT1E, MT1F, MT1G, MT1H, MT1M, MT1X, MT2A, MTFR2, MYBL2, MYEF2, MYLK2, NAALADL1, NAT2, NCAPD2, NCAPG, NCAPH, NDC80, NEB, NEIL3, NEK2, NEURL3, NNMT, NPNT, NPTX2, NR4A2, NT5DC2, NTF3, NUF2, NXPH4, OGDHL, OIP5, ORC1, ORC6, ORM1, ORM2, OTX1, PARPBP, PBK, PCK1, PDCD1, PDE2A, PDK4, PEG10, PFKFB4, PFKP, PHEX, PIF1, PIMREG, PKIB, PKM, PKMYT1, PLEKHG4B, PLGLB2, PLK1, PLK4, PNMA3, POLQ, PON1, PPFIA4, PRR11, PRR18, PSMC3IP, PSRC1, PTGDR2, PTGES3L, RACGAP1, RAD51, RAD51AP1, RAD54L, RANBP3L, RASD1, RASGEF1A, RCOR2, RDH16, REEP2, RIBC2, RIDA, RNASE4, RRM2, RTKN2, RUMY1, RUMY2, RUMY4, SAA1, SAA2, SAA4, SALL2, SALL4, SAPCD2, SCGB3A1, SCIN, SEPTIN3, SERPINA11, SERPING1, SGO1, SGO2, SGPP2, SHBG, SHCBP1, SKA1, SKA3, SLC10A1, SLC16A3, SLC1A1, SLC22A1, SLC22A10, SLC25A47, SLC27A2, SLC27A5, SLC46A3, SLC4A11, SLC52A3, SMC1B, SNAP25, SOCS2, SPC25, SPP2, SRD5A2, SRRM3, ST8SIA6, STAB2, STEAP3, STEAP4, STIL, STOX1, SVEP1, TACC3, TAT, TEK, TET1, THRSP, TICRR, TMEM132A, TNXB, TOP2A, TPH1, TPX2, TRIM45, TRIP13, TROAP, TTC36, TTK, TYMS, UAP1L1, UBE2C, UCHL1, UGT2B10, UGT2B7, UGT3A2, UHRF1, VIPR1, VWA5B2, WDHD1, WDR62, XRCC2, ZG16, ZNF239, ZNF257, ZNF714, ZNF724, ZNF727, ZNF738, ZNF90, ZWINT
Column: 42003_2024_6520_MOESM6_ESM.xlsx-Fig7-Figure7A_shared_dysregulated_genes

Genes (7): CA9, FRAS1, IGF2BP3, PPFIA4, PTGES3L, RCOR2, TPH1
Column: 42003_2024_6520_MOESM6_ESM.xlsx-Fig7-Fig7C-D

Paper: PMC11233613
